Paper: PMC13708335
Gene lists read by software from the paper's tables and supplementary files (Rummagene). Names were converted to human gene symbols, whatever the organism studied; row order is not kept.

Column: v1.xml-Table_1-Gene; v1.xml-Table_2-Gene; v1.xml-Table_3-Gene
Genes (16): ABCB1 ABCC2 ABCG2 ATM CYP1B1 DPYD EGFR ERCC2 GSTP1 MTHFR SLC22A2 SLCO1B3 SOD2 TP53 XPC XRCC1
